Source: Rummagene, which extracts columns of genes from supplementary tables. Genes are given as human symbols even where the study used another organism, and not in the table's order.

Genes (35): ADCY9, APOBEC3A, APOBEC3A_B, ATAD5, CCDC170, CDYL2, CHEK2, CHST9, CPD, ESR1, ETHE1, EXO1, FGFR2, GAA, GOSR1, HIPK1, INS, INS-IGF2, KCNN4, MCM8, MTMR11, PHLDA3, PIDD1, PIP4K2A, RAD51B, RIN3, RNF115, SETBP1, SLC24A4, SLC25A21, SYT8, TERT, TLR1, TMEM156, ZNRF3
Column: EMS84721-supplement-Supplementary_Table_7.xlsx-PAI_pp0_1-ERALL-PRm1-gene
Caption: confidence from CCVs. Target genes included 20 that were prioritized via potential coding/splicing changes (**Supplementary Table 7**)

Genes (12): ARHGEF38, CCDC88C, CHEK2, FGFR2, GRHL2, NEK10, RAD51B, RNF115, SLC14A2, THOC5, TRIM46, ZBTB38
Column: EMS84721-supplement-Supplementary_Table_7.xlsx-PAI_pp0_1-ERPOS-PRm1-gene
Caption: confidence from CCVs. Target genes included 20 that were prioritized via potential coding/splicing changes (**Supplementary Table 7**)

Genes (10): CCDC88C, EXO1, FGFR2, MCM8, NEK10, PHLDA3, PIP4K2A, RAD51B, SLC25A21, TERT
Column: EMS84721-supplement-Supplementary_Table_7.xlsx-PAI_pp0_3-COMB-mX-gene
Caption: confidence from CCVs. Target genes included 20 that were prioritized via potential coding/splicing changes (**Supplementary Table 7**)

Genes (7): EXO1, FGFR2, MCM8, PHLDA3, PIP4K2A, SLC25A21, TERT
Column: EMS84721-supplement-Supplementary_Table_7.xlsx-PAI_pp0_3-ERALL-PRm1-gene
Caption: confidence from CCVs. Target genes included 20 that were prioritized via potential coding/splicing changes (**Supplementary Table 7**)

Genes (170): ABHD8, ADCY3, ADCY9, AFF4, ALK, AP5B1, ARHGEF38, ARRDC3, ATAD2, ATF7IP, ATM, ATP13A1, ATXN7, BARX2, BMI1, BORCS8, C11orf65, CACNA1A, CASP8, CASZ1, CBX6, CCDC12, CCDC170, CCDC40, CCDC91, CCND1, CCNE1, CD151, CDKAL1, CDYL2, CFL1, CFLAR, CHEK2, CLPTM1L, CMSS1, COMMD3, CREBBP, CRLF1, CUX1, DAND5, DCPH1, DNMT3A, DUSP4, DYNC1I2, DYNLRB2, EBF1, EFNA1, ELL, ENTREP3, EPS8L2, ESR1, EWSR1, FBXO32, FGFR2, FILIP1L, FKBP8, FLACC1, FOXI1, FTO, GATA3, GATAD2A, GATD1, GBA1, GCDH, GDF15, GRHL2, HOOK2, HRAS, HSPA4, IGFBP5, INHBB, IRX3, ISYNA1, JUNB, KAT5, KCNN4, KCTD1, KLF4, KLF5, KRIT1, KXD1, LPAR2, LRRC41, LRRN2, MAFF, MAP3K1, MAST1, MAST2, MAU2, MDM4, MEF2B, MRPL34, MRPS18C, MRTFA, MSI1, MTX1, MUC1, MYC, MYEOV, NBEAL2, NDUFA13, NF1, NIF3L1, NOL7, NPTXR, NRIP1, NTAQ1, NTN4, NUDT17, OSR1, OVOL1, PAX9, PBX4, PDZK1, PEX14, PIAS3, PIK3C2B, PIK3R3, PLA2G6, PLAUR, POGLUT3, POLR3GL, POMGNT1, PPIL3, PPP1CB, PPP1R15B, PRDX2, PSMD6, PTHLH, RANBP9, RCCD1, RFXANK, RNASEH2C, RNF115, RPLP0, RSBN1, SETBP1, SLC25A17, SLC25A21, SLC50A1, SMG9, SOX13, SUGP1, SUN2, TBC1D23, TBX3, TCF7L2, TERT, TET2, THBS3, THOC7, TMEM184B, TNFSF10, TNNI1, TOX3, TRIM27, TRIM46, TRMT61B, TRPS1, UBA52, WNT7B, XBP1, ZBTB38, ZC3H11A, ZCCHC10, ZCCHC24, ZFP36L1, ZMIZ1, ZNF703, ZNRF3
Column: EMS84721-supplement-Supplementary_Table_9.xlsx-Level_1_target_genes-gene
Caption: 7, ten via promoter variants (Supplementary Table 8), and 180 via distal regulatory variants (**Supplementary Table 9**)

Genes (463): ABRAXAS1, ACO2, ACOT12, ADAMTS9, ADAP2, ADCY3, ADCY9, ADSL, AKAP7, AKAP9, ANKIB1, ANKRD34A, ANKRD35, ANP32E, ANXA13, AP4B1, APOBEC3A, APOBEC3B, APOBEC3D, APOBEC3F, AQP4, ARHGAP18, ARHGAP32, ARHGDIB, ARL8B, ARMC3, ARMC6, ARPC2, ASB4, ATAD2, ATF7IP, ATG10, ATP13A1, ATP2B4, ATP6V0A1, ATXN1, ATXN10, ATXN7, AZI2, BARX2, BCKDHB, BCL2L15, BECN1, BEST2, BHLHE40, BMI1, BOLA1, BORCS8, BORCS8-MEF2B, BRCA1, BRD9, C16orf95, C1QTNF1, C21orf91, C22orf31, CACNA1A, CADPS, CALR, CANT1, CAPNS2, CASD1, CASP10, CASP8, CATSPERT, CAVIN1, CBX2, CBX4, CBX8, CCDC117, CCDC40, CCDC91, CCR10, CD151, CD160, CDHR5, CDYL2, CEND1, CFLAR, CHD2, CHEK2, CHML, CHMP6, CILP2, CKMT2, CLK1, CLPTM1L, CMC1, CNTD1, CNTNAP1, COA3, COASY, COL26A1, COMMD3, COMMD3-BMI1, COMP, COQ2, CPSF2, CRACR2B, CREBBP, CRLF1, CRLF3, CRTC1, CSDE1, CSRP1, CTSD, CUX1, CYP51A1, DAND5, DCLRE1B, DCPH1, DEAF1, DHPS, DNAJC1, DNAJC27, DNASE2, DNMT3A, DRD4, DUSP4, DYNLRB2, EBF1, EBLN1, EDEM1, EFR3B, ELK3, ELL, ENPP7, EPS8L2, ERLIN2, ESR1, ETNK2, EWSR1, EZH1, FAM174B, FAM91A1, FARSA, FBLN1, FBXO16, FBXO31, FBXO32, FBXW9, FGFR2, FH, FKBP8, FLACC1, FMOD, FOXC2, FOXL1, FURIN, GADD45GIP1, GAPT, GATA3, GATAD1, GATAD2A, GATD1, GCDH, GDAP2, GDF15, GET3, GHDC, GLIS2, GMIP, GOLGA5, GOLT1A, GPCPD1, GSK3B, GTPBP1, H2AC20, H2AC21, H2BC21, H2BC5, H4C16, HABP2, HAO2, HAPLN4, HCRT, HDDC3, HELQ, HIPK1, HJV, HOOK2, HPSE, HRAS, HSCB, HSPA13, HYCC2, IER2, IGFBP5, IL6ST, INHBB, IPO9, IQCN, IRF8, IRGQ, IRX3, IRX5, ISL1, ISYNA1, ITGA10, ITSN2, JUNB, JUND, KCNH4, KCNN4, KCTD1, KISS1, KLF1, KLF5, KLHL38, KLHL42, KMO, KREMEN1, KRIT1, KXD1, L3MBTL3, LAD1, LAMA2, LGMN, LIN54, LIX1L, LMNTD2, LMO4, LPAR2, LPCAT1, LRATD2, LRRC56, LRRD1, LSM4, LSP1, LYPD5, MAN1A2, MAN2B1, MANSC4, MAP1LC3B, MAP3K1, MAST1, MAU2, MCHR1, MDM4, MEF2B, MEI1, MEP1B, METAP2, MIPOL1, MKLN1, MLLT10, MLX, MPP4, MRPL23, MRPS18C, MRPS35, MRTFA, MTERF1, MTHFSD, MTMR11, MUC2, MYC, NACC1, NAGLU, NBPF10, NCAN, NDUFA13, NDUFB1, NDUFB3, NF1, NFIX, NIF3L1, NKX2-1, NKX2-8, NR2C2AP, NRIP1, NTAQ1, NTN4, NUDT17, NUP42, OPTC, OR2J2, ORC2, OTUD7B, PAM16, PAPPA, PAX9, PBX4, PDE4D, PDE4DIP, PDZK1, PEG10, PEX1, PEX11B, PGPEP1, PHLDA3, PHTF1, PIAS3, PIDD1, PITPNB, PKP1, PLAUR, PLEKHA6, PLEKHH3, PLEKHO1, PLEKHS1, PLOD2, PNPLA2, POLR3C, POLR3GL, POMC, PON2, PPIL3, PPP1R15B, PPP1R9A, PRC1, PRDX2, PRICKLE2, PRKRIP1, PRUNE1, PSMC3IP, PSMD6, PSME3, PTHLH, PTPN4, RAB3A, RAB5C, RAD23A, RALB, RAMP2, RARA, RASA4, RASSF7, RBM48, RBM8A, RBX1, RCCD1, REN, RETREG3, REX1BD, RFXANK, RHBDD3, RIN3, RMND1, RNASEH2A, RNF115, RNF135, RNF139, RNF213, RPL27, RPLP2, RPS23, RSBN1, RTBDN, SACK1A, SAMD3, SCT, SEC31A, SFMBT2, SGCE, SGSM3, SHISA8, SLC12A7, SLC25A13, SLC25A17, SLC25A21, SLC25A22, SLC25A42, SLC4A7, SLC6A18, SLC6A19, SLC6A2, SLC6A3, SMG9, SNRPE, SNTN, SNU13, SOX13, SREBF2, SRL, SSBP2, SSBP4, ST13, STAT5A, STAT5B, STK38L, STRADB, STX10, SUGP1, SUGP2, SYCE2, SYNE1, SYNPR, SYT8, TAB2, TACC2, TALDO1, TBC1D1, TBC1D16, TBC1D31, TBX3, TCF7L2, TEF, TEFM, TENT5A, TENT5C, TERT, TFAP4, THOC7, TLR10, TM6SF2, TMEM161A, TMEM237, TMEM244, TMEM254, TMEM59L, TMEM80, TNC, TNFRSF13C, TNNI1, TNPO2, TOB2, TRAP1, TRIM27, TRIM33, TRIP13, TRIR, TRMT1, TSPAN4, TSSK6, TTC28, TUBG1, TUBG2, TXNIP, TYW2, UBA52, UNC45A, UPF1, USP25, VCAN, VEZT, VGLL3, VPS25, VPS33B, VPS45, WDR83, WDR83OS, WNK4, WNT7B, XBP1, XPNPEP3, YJEFN3, YJU2B, ZBTB2, ZC3H11A, ZCCHC9, ZFP36L1, ZHX1, ZMIZ1, ZNF101, ZNF222, ZNF230, ZNF284, ZNF311, ZNF404, ZNF697, ZNF703, ZNF823, ZNRF3
Column: EMS84721-supplement-Supplementary_Table_9.xlsx-CCV_NEUTRAL-gene
Caption: 7, ten via promoter variants (Supplementary Table 8), and 180 via distal regulatory variants (**Supplementary Table 9**)

Genes (131): ABHD8, ACAT1, ADCY9, AKAP12, AKTIP, ALK, ALS2CL, AMDHD2, ANKLE1, ANO8, AOX1, ATM, ATXN10, BABAM1, BICDL1, BZW1, C11orf65, CASP10, CASP8, CASZ1, CCDC12, CCDC170, CCNE1, CENPS-CORT, CFAP251, CFLAR, CIROZ, CLIP4, CLK1, CLPTM1L, CORO7, CORO7-PAM16, COX6A1, CREBBP, DCPH1, DDA1, DDX10, DFFA, DLGAP2, DNAJA3, DYNLL1, ECT2, ESR1, ETNK2, EXPH5, FRY, FTO, GATC, GCN1, GLIS2, GOLT1A, GPR37L1, GTPBP3, HAUS8, HYCC2, INHBB, IRX3, IRX5, KISS1, KLF5, LGR6, LPCAT2, LRRN2, MASP2, MDM4, MRPL34, MSI1, MYO9B, NBEAL2, NDUFB3, NFASC, NIF3L1, NMNAT1, NPAT, NR2F6, OCEL1, ORC2, OSR1, PAM16, PDE4D, PEX14, PIK3C2B, PLA2G1B, PLD1, PLEKHA6, POGLUT3, PPIL3, PPP1CB, PPP1R15B, PTH1R, PTPN23, PXN, RAB35, RALB, REN, RHOF, RMND1, RPGRIP1L, RPLP0, SDC1, SETD2, SIRT4, SLC27A1, SLC6A18, SLX4, SPDYA, SRL, SRM, SRSF9, SUDS3, SYNE1, TARDBP, TBC1D24, TERT, TFAP4, TMEM185B, TMIE, TNFSF10, TRAK2, TRAP1, TRIAP1, TRMT61B, TRPS1, URI1, USHBP1, VASN, WDR43, WNT7B, ZBTB2, ZCCHC24, ZNF500
Column: EMS84721-supplement-Supplementary_Table_9.xlsx-CCV_ERNEG-gene
Caption: 7, ten via promoter variants (Supplementary Table 8), and 180 via distal regulatory variants (**Supplementary Table 9**)

Genes (224): ABI3BP, ADAM15, ADGRG7, ADGRV1, AFF4, ANKRD34A, ANKRD35, ANKRD55, AP5B1, ARRDC3, ATE1, AZI2, AZIN1, BAIAP2L2, BANF1, BBS1, C21orf91, C5orf15, CARD10, CBX6, CCDC88C, CCND1, CD160, CDCA7, CDKAL1, CFL1, CHD9, CHEK2, CKS1B, CLK2, CMC1, CMSS1, COIL, COL8A1, COX11, CPOX, CRISPLD1, CSNK1E, CST6, CXXC4, CYBRD1, DAP3, DCAF17, DCST2, DGLUCY, DHX29, DLX1, DLX2, DNAL4, DPM3, DYNC1I2, E2F3, ECT2, EFNA1, EFNA3, EFNA4, EHBP1L1, EIF1AD, ENTREP3, EOMES, ERCC1, FDPS, FGFR2, FIBP, FILIP1L, FOXI1, FSTL4, GBA1, GDF9, GFOD1, GHSR, GON4L, GORASP2, GPATCH2, GPR68, GRHL2, GSTCD, HAT1, HCN1, HCN3, HJV, HNF4G, HS2ST1, HSCB, HSPA13, HSPA4, IGFBP5, IL6ST, INTS12, ITGA10, JOSD1, KAT5, KCNJ4, KCNK7, KCTD1, KHDC4, KLF4, KLHDC7A, KRTCAP2, LIX1L, LMO4, LNP1, LRRC41, LTO1, MAFF, MAP1LC3B2, MAP3K1, MAP3K11, MBLAC2, MCUR1, MED13L, METTL8, MICALL1, MKRN1, MLLT10, MMD, MRPS30, MSTO1, MTREX, MTX1, MUC1, MUS81, MYC, MYEOV, NEBL, NIT2, NNT, NOL7, NPM1, NPTXR, NRIP1, NSUN4, NUDT17, OVOL1, PACS1, PAIP1, PCNP, PCNX3, PDE4DIP, PDZK1, PEX11B, PIAS3, PICK1, PIK3R3, PKLR, PLA2G6, POLR1G, POLR2F, POLR3C, POLR3G, POLR3GL, POMGNT1, PPA2, PPM1N, PPP1R13L, PPP4R3A, RAD23B, RAD51B, RAD54L, RANBP9, RASA2, RBM19, RBM8A, RELA, RNASEH2C, RNF115, RNF7, RPS6KA5, RTN2, RUSC1, SART1, SCAMP3, SEC22B, SEPTIN8, SETBP1, SETD9, SIPA1, SIRT5, SKIDA1, SLC25A12, SLC37A3, SLC4A7, SLC50A1, SNX32, SOX4, SP3, SP5, SPATA17, SPRING1, SUB1, SUN2, TACC2, TBC1D23, TBX3, TCAF1, TET2, TFG, THBS3, TLK1, TMEM184B, TMEM45A, TMPRSS6, TNFSF10, TOMM70, TOX3, TRIM46, TSPAN1, TXNIP, UQCRH, UQCRQ, USP25, VASP, VDAC1, XBP1, XRN1, YWHAZ, ZBTB38, ZBTB7B, ZCCHC10, ZFP36L1, ZFPM2, ZFR, ZFYVE26, ZNRF3
Column: EMS84721-supplement-Supplementary_Table_9.xlsx-CCV_ERPOS-gene
Caption: 7, ten via promoter variants (Supplementary Table 8), and 180 via distal regulatory variants (**Supplementary Table 9**)

Genes (739): ABHD8, ABI3BP, ABRAXAS1, ACAT1, ACO2, ACOT12, ADAM15, ADAMTS9, ADAP2, ADCY3, ADCY9, ADGRG7, ADGRV1, ADSL, AFF4, AKAP12, AKAP7, AKAP9, AKTIP, ALK, ALS2CL, AMDHD2, ANKIB1, ANKLE1, ANKRD34A, ANKRD35, ANKRD55, ANO8, ANP32E, ANXA13, AOX1, AP4B1, AP5B1, APOBEC3A, APOBEC3B, APOBEC3D, APOBEC3F, AQP4, ARHGAP18, ARHGAP32, ARHGDIB, ARL8B, ARMC3, ARMC6, ARPC2, ARRDC3, ASB4, ATAD2, ATE1, ATF7IP, ATG10, ATM, ATP13A1, ATP2B4, ATP6V0A1, ATXN1, ATXN10, ATXN7, AZI2, AZIN1, BABAM1, BAIAP2L2, BANF1, BARX2, BBS1, BCKDHB, BCL2L15, BECN1, BEST2, BHLHE40, BICDL1, BMI1, BOLA1, BORCS8, BORCS8-MEF2B, BRCA1, BRD9, BZW1, C11orf65, C16orf95, C1QTNF1, C21orf91, C22orf31, C5orf15, CACNA1A, CADPS, CALR, CANT1, CAPNS2, CARD10, CASD1, CASP10, CASP8, CASZ1, CATSPERT, CAVIN1, CBX2, CBX4, CBX6, CBX8, CCDC117, CCDC12, CCDC170, CCDC40, CCDC88C, CCDC91, CCND1, CCNE1, CCR10, CD151, CD160, CDCA7, CDHR5, CDKAL1, CDYL2, CEND1, CENPS-CORT, CFAP251, CFL1, CFLAR, CHD2, CHD9, CHEK2, CHML, CHMP6, CILP2, CIROZ, CKMT2, CKS1B, CLIP4, CLK1, CLK2, CLPTM1L, CMC1, CMSS1, CNTD1, CNTNAP1, COA3, COASY, COIL, COL26A1, COL8A1, COMMD3, COMMD3-BMI1, COMP, COQ2, CORO7, CORO7-PAM16, COX11, COX6A1, CPOX, CPSF2, CRACR2B, CREBBP, CRISPLD1, CRLF1, CRLF3, CRTC1, CSDE1, CSNK1E, CSRP1, CST6, CTSD, CUX1, CXXC4, CYBRD1, CYP51A1, DAND5, DAP3, DCAF17, DCLRE1B, DCPH1, DCST2, DDA1, DDX10, DEAF1, DFFA, DGLUCY, DHPS, DHX29, DLGAP2, DLX1, DLX2, DNAJA3, DNAJC1, DNAJC27, DNAL4, DNASE2, DNMT3A, DPM3, DRD4, DUSP4, DYNC1I2, DYNLL1, DYNLRB2, E2F3, EBF1, EBLN1, ECT2, EDEM1, EFNA1, EFNA3, EFNA4, EFR3B, EHBP1L1, EIF1AD, ELK3, ELL, ENPP7, ENTREP3, EOMES, EPS8L2, ERCC1, ERLIN2, ESR1, ETNK2, EWSR1, EXPH5, EZH1, FAM174B, FAM91A1, FARSA, FBLN1, FBXO16, FBXO31, FBXO32, FBXW9, FDPS, FGFR2, FH, FIBP, FILIP1L, FKBP8, FLACC1, FMOD, FOXC2, FOXI1, FOXL1, FRY, FSTL4, FTO, FURIN, GADD45GIP1, GAPT, GATA3, GATAD1, GATAD2A, GATC, GATD1, GBA1, GCDH, GCN1, GDAP2, GDF15, GDF9, GET3, GFOD1, GHDC, GHSR, GLIS2, GMIP, GOLGA5, GOLT1A, GON4L, GORASP2, GPATCH2, GPCPD1, GPR37L1, GPR68, GRHL2, GSK3B, GSTCD, GTPBP1, GTPBP3, H2AC20, H2AC21, H2BC21, H2BC5, H4C16, HABP2, HAO2, HAPLN4, HAT1, HAUS8, HCN1, HCN3, HCRT, HDDC3, HELQ, HIPK1, HJV, HNF4G, HOOK2, HPSE, HRAS, HS2ST1, HSCB, HSPA13, HSPA4, HYCC2, IER2, IGFBP5, IL6ST, INHBB, INTS12, IPO9, IQCN, IRF8, IRGQ, IRX3, IRX5, ISL1, ISYNA1, ITGA10, ITSN2, JOSD1, JUNB, JUND, KAT5, KCNH4, KCNJ4, KCNK7, KCNN4, KCTD1, KHDC4, KISS1, KLF1, KLF4, KLF5, KLHDC7A, KLHL38, KLHL42, KMO, KREMEN1, KRIT1, KRTCAP2, KXD1, L3MBTL3, LAD1, LAMA2, LGMN, LGR6, LIN54, LIX1L, LMNTD2, LMO4, LNP1, LPAR2, LPCAT1, LPCAT2, LRATD2, LRRC41, LRRC56, LRRD1, LRRN2, LSM4, LSP1, LTO1, LYPD5, MAFF, MAN1A2, MAN2B1, MANSC4, MAP1LC3B, MAP1LC3B2, MAP3K1, MAP3K11, MASP2, MAST1, MAU2, MBLAC2, MCHR1, MCUR1, MDM4, MED13L, MEF2B, MEI1, MEP1B, METAP2, METTL8, MICALL1, MIPOL1, MKLN1, MKRN1, MLLT10, MLX, MMD, MPP4, MRPL23, MRPL34, MRPS18C, MRPS30, MRPS35, MRTFA, MSI1, MSTO1, MTERF1, MTHFSD, MTMR11, MTREX, MTX1, MUC1, MUC2, MUS81, MYC, MYEOV, MYO9B, NACC1, NAGLU, NBEAL2, NBPF10, NCAN, NDUFA13, NDUFB1, NDUFB3, NEBL, NF1, NFASC, NFIX, NIF3L1, NIT2, NKX2-1, NKX2-8, NMNAT1, NNT, NOL7, NPAT, NPM1, NPTXR, NR2C2AP, NR2F6, NRIP1, NSUN4, NTAQ1, NTN4, NUDT17, NUP42, OCEL1, OPTC, OR2J2, ORC2, OSR1, OTUD7B, OVOL1, PACS1, PAIP1, PAM16, PAPPA, PAX9, PBX4, PCNP, PCNX3, PDE4D, PDE4DIP, PDZK1, PEG10, PEX1, PEX11B, PEX14, PGPEP1, PHLDA3, PHTF1, PIAS3, PICK1, PIDD1, PIK3C2B, PIK3R3, PITPNB, PKLR, PKP1, PLA2G1B, PLA2G6, PLAUR, PLD1, PLEKHA6, PLEKHH3, PLEKHO1, PLEKHS1, PLOD2, PNPLA2, POGLUT3, POLR1G, POLR2F, POLR3C, POLR3G, POLR3GL, POMC, POMGNT1, PON2, PPA2, PPIL3, PPM1N, PPP1CB, PPP1R13L, PPP1R15B, PPP1R9A, PPP4R3A, PRC1, PRDX2, PRICKLE2, PRKRIP1, PRUNE1, PSMC3IP, PSMD6, PSME3, PTH1R, PTHLH, PTPN23, PTPN4, PXN, RAB35, RAB3A, RAB5C, RAD23A, RAD23B, RAD51B, RAD54L, RALB, RAMP2, RANBP9, RARA, RASA2, RASA4, RASSF7, RBM19, RBM48, RBM8A, RBX1, RCCD1, RELA, REN, RETREG3, REX1BD, RFXANK, RHBDD3, RHOF, RIN3, RMND1, RNASEH2A, RNASEH2C, RNF115, RNF135, RNF139, RNF213, RNF7, RPGRIP1L, RPL27, RPLP0, RPLP2, RPS23, RPS6KA5, RSBN1, RTBDN, RTN2, RUSC1, SACK1A, SAMD3, SART1, SCAMP3, SCT, SDC1, SEC22B, SEC31A, SEPTIN8, SETBP1, SETD2, SETD9, SFMBT2, SGCE, SGSM3, SHISA8, SIPA1, SIRT4, SIRT5, SKIDA1, SLC12A7, SLC25A12, SLC25A13, SLC25A17, SLC25A21, SLC25A22, SLC25A42, SLC27A1, SLC37A3, SLC4A7, SLC50A1, SLC6A18, SLC6A19, SLC6A2, SLC6A3, SLX4, SMG9, SNRPE, SNTN, SNU13, SNX32, SOX13, SOX4, SP3, SP5, SPATA17, SPDYA, SPRING1, SREBF2, SRL, SRM, SRSF9, SSBP2, SSBP4, ST13, STAT5A, STAT5B, STK38L, STRADB, STX10, SUB1, SUDS3, SUGP1, SUGP2, SUN2, SYCE2, SYNE1, SYNPR, SYT8, TAB2, TACC2, TALDO1, TARDBP, TBC1D1, TBC1D16, TBC1D23, TBC1D24, TBC1D31, TBX3, TCAF1, TCF7L2, TEF, TEFM, TENT5A, TENT5C, TERT, TET2, TFAP4, TFG, THBS3, THOC7, TLK1, TLR10, TM6SF2, TMEM161A, TMEM184B, TMEM185B, TMEM237, TMEM244, TMEM254, TMEM45A, TMEM59L, TMEM80, TMIE, TMPRSS6, TNC, TNFRSF13C, TNFSF10, TNNI1, TNPO2, TOB2, TOMM70, TOX3, TRAK2, TRAP1, TRIAP1, TRIM27, TRIM33, TRIM46, TRIP13, TRIR, TRMT1, TRMT61B, TRPS1, TSPAN1, TSPAN4, TSSK6, TTC28, TUBG1, TUBG2, TXNIP, TYW2, UBA52, UNC45A, UPF1, UQCRH, UQCRQ, URI1, USHBP1, USP25, VASN, VASP, VCAN, VDAC1, VEZT, VGLL3, VPS25, VPS33B, VPS45, WDR43, WDR83, WDR83OS, WNK4, WNT7B, XBP1, XPNPEP3, XRN1, YJEFN3, YJU2B, YWHAZ, ZBTB2, ZBTB38, ZBTB7B, ZC3H11A, ZCCHC10, ZCCHC24, ZCCHC9, ZFP36L1, ZFPM2, ZFR, ZFYVE26, ZHX1, ZMIZ1, ZNF101, ZNF222, ZNF230, ZNF284, ZNF311, ZNF404, ZNF500, ZNF697, ZNF703, ZNF823, ZNRF3
Column: EMS84721-supplement-Supplementary_Table_9.xlsx-CCV_STRONG-gene
Caption: 7, ten via promoter variants (Supplementary Table 8), and 180 via distal regulatory variants (**Supplementary Table 9**)

Genes (1765): AAMP, AARD, AARSD1, ABHD15, ABHD8, ABI3BP, ABITRAM, ABRAXAS1, ACADS, ACADSB, ACAT1, ACLY, ACO2, ACOT12, ACTBL2, ACTL7A, ACTN1, ADAM15, ADAM29, ADAMTS9, ADAMTSL4, ADAP2, ADAR, ADCK2, ADCY3, ADCY9, ADGRF3, ADGRG7, ADGRV1, ADO, ADORA1, ADRB1, ADSL, AFAP1L2, AFF4, AGBL4, AHRR, AKAP12, AKAP7, AKAP9, AKR1A1, AKTIP, ALDH4A1, ALK, ALKBH4, ALKBH8, ALS2, ALS2CL, ANKIB1, ANKLE1, ANKRD34A, ANKRD35, ANKRD46, ANKRD54, ANKRD55, ANKS3, ANO1, ANO8, ANO9, ANP32E, ANXA13, AOC2, AOC3, AP1B1, AP1S1, AP2A2, AP4B1, AP5B1, APH1A, APOBEC3A, APOBEC3B, APOBEC3C, APOBEC3D, APOBEC3F, APOBEC3G, APOBEC3H, APOL2, AQP4, ARG2, ARHGAP18, ARHGAP24, ARHGDIB, ARHGEF35, ARHGEF38, ARHGEF5, ARID5B, ARL2, ARL4D, ARL8A, ARL8B, ARMC3, ARMC6, ARPC2, ARRDC2, ARRDC3, ASB4, ASCL2, ASCL5, ASF1B, ASH1L, ASH2L, ATAD2, ATAD5, ATE1, ATF4, ATF7IP, ATG10, ATM, ATMIN, ATP13A1, ATP1B3, ATP2B4, ATP6V0A1, ATP6V1D, ATPAF1, ATXN1, ATXN10, ATXN3, ATXN7, AZGP1, AZI2, AZIN1, B3GNT3, B4GALNT4, BABAM1, BAG4, BAIAP2L2, BANF1, BANP, BAZ1A, BCAS2, BCKDHB, BCL2L15, BCS1L, BECN1, BEST2, BET1L, BGLAP, BHLHE40, BICDL1, BLM, BLOC1S3, BMAL2, BMI1, BMP2, BOLA1, BORCS8, BORCS8-MEF2B, BRCA1, BRCA2, BRD9, BRME1, BRMS1, BRMS1L, BRSK2, BST2, BZW1, C11orf21, C11orf65, C11orf68, C12orf43, C12orf60, C16orf46, C16orf95, C17orf67, C17orf75, C19orf12, C19orf53, C1QTNF1, C1QTNF6, C21orf91, C22orf23, C22orf31, C3orf49, C5orf34, C5orf58, C6orf15, C8orf76, CA14, CABP1, CABP7, CACNA1A, CACNA1I, CACNA1S, CADM4, CADPS, CALM1, CALM3, CALR, CAMSAP2, CANT1, CAP2, CAPN1, CAPNS2, CARD10, CARD14, CASD1, CASP10, CASP8, CASZ1, CATSPER1, CATSPERB, CATSPERT, CAVIN1, CBX2, CBX4, CBX6, CBX7, CBX8, CBY1, CC2D1A, CCDC117, CCDC12, CCDC134, CCDC17, CCDC170, CCDC196, CCDC200, CCDC25, CCDC40, CCDC61, CCDC85B, CCDC88C, CCDC91, CCN2, CCND1, CCNE1, CCNI2, CCR1, CCR10, CCRL2, CCS, CD101, CD151, CD160, CD177, CD248, CD81, CD83, CDC42EP1, CDC42EP2, CDCA4, CDCA7, CDCA7L, CDCP1, CDH2, CDHR5, CDIP1, CDK15, CDK17, CDK6, CDKN2A, CDKN2B, CDPF1, CDYL2, CEACAM16, CELSR1, CEND1, CENPM, CENPN, CENPO, CENPS-CORT, CEP170, CEP72, CEP97, CERS1, CETN3, CFL1, CFLAR, CGGBP1, CHADL, CHD2, CHD9, CHEK2, CHGA, CHGB, CHID1, CHIT1, CHML, CHMP2B, CHRNB2, CHST9, CIART, CIB1, CILP2, CIMAP1A, CIROZ, CIRSR, CKM, CKMT2, CKS1B, CLDN15, CLDN9, CLEC2L, CLINT1, CLIP4, CLK1, CLK2, CLMB, CLPTM1L, CMC1, CMC2, CMSS1, CNIH2, CNOT9, CNP, CNR2, CNTD1, CNTNAP1, COA3, COASY, COIL, COL26A1, COL8A1, COLGALT1, COMMD3, COMMD3-BMI1, COMP, COPE, COPG2, COPRS, COPS4, COPS6, COQ2, COQ5, CORO7, CORO7-PAM16, CORT, COX11, COX6A1, CPA2, CPA4, CPAMD8, CPD, CPOX, CPSF2, CRACR2B, CRADD, CRBN, CREBBP, CRIPTO, CRISPLD1, CRLF1, CRLF3, CRLS1, CRTC1, CRTC3, CSDC2, CSDE1, CSNK1E, CSRP1, CST6, CTSD, CTSK, CTSW, CUL5, CUX1, CWF19L2, CXCR1, CXCR6, CXXC4, CYB5R3, CYBA, CYBRD1, CYP2D6, CYP2D7, CYP4X1, CYP51A1, DACT3, DAND5, DAP3, DCAF15, DCAF17, DCAF5, DCLRE1A, DCLRE1B, DCPH1, DCST1, DCST2, DCTN6, DDA1, DDX10, DDX17, DDX49, DEAF1, DENND2C, DERL1, DESI1, DFFA, DGLUCY, DHPS, DHX29, DHX58, DIS3, DKK2, DLX1, DLX2, DMBX1, DMC1, DMPK, DMRTA1, DMWD, DNAH11, DNAJA3, DNAJB1, DNAJC1, DNAJC27, DNAJC7, DNAL4, DNASE1, DNASE2, DNMT3A, DPF2, DPM3, DRAP1, DRD4, DSC1, DTNB, DTNBP1, DUSP4, DUSP8, DYNC1I2, DYNLL1, DYNLRB2, E4F1, EBF1, ECM1, ECT2, EDEM1, EFCAB14, EFEMP2, EFNA1, EFNA3, EFNA4, EFR3B, EGR2, EHBP1L1, EHD1, EIF1AD, EIF2S1, EIF3D, EIF3H, EIF3L, EIF4A3, ELF3, ELK3, ELL, ELMOD1, ELP1, EMB, EMC1, EMID1, EML2, ENDOV, ENGASE, ENPP7, ENTHD1, ENTREP3, EOMES, EP300, EPB41L2, EPB41L5, EPHA1, EPS8L2, ERCC1, ERCC2, ERGIC2, ERH, ERLIN2, ERVW-1, ESR1, ESRRG, ETHE1, ETNK2, ETV4, EVI2A, EVI2B, EWSR1, EXD2, EXO1, EXOC3L2, EXPH5, EZH1, FAAH, FADD, FAM114A1, FAM133B, FAM174B, FAM177A1, FAM227A, FAM24A, FAM89B, FAM91A1, FARSA, FASTKD1, FAU, FBLN1, FBLN5, FBXL7, FBXO16, FBXO2, FBXO31, FBXO32, FBXO43, FBXO46, FBXO5, FBXW11, FBXW9, FCGR1A, FDPS, FER1L6, FERMT1, FES, FGD6, FGF10, FGF19, FGF3, FGFR2, FH, FIBP, FILIP1L, FIS1, FKBP10, FKBP8, FLACC1, FLAD1, FMC1-LUC7L2, FMOD, FNDC3B, FOSB, FOSL1, FOSL2, FOXA1, FOXA3, FOXC2, FOXI1, FOXL1, FOXL2, FOXL2NB, FRMD8, FRY, FSTL4, FTO, FURIN, FZD1, FZD7, G6PC1, GAA, GADD45GIP1, GAL3ST3, GALNT16, GALR3, GAN, GAPT, GAREM1, GAS2L1, GATA3, GATAD1, GATAD2A, GATC, GATD1, GBA1, GBP4, GCAT, GCDH, GCN1, GCSH, GDAP1, GDAP2, GDF1, GDF15, GDF9, GDPGP1, GEMIN7, GET3, GFOD1, GGA1, GHDC, GHSR, GINM1, GIPC1, GIPR, GK5, GLI2, GLIS2, GLRA3, GLYR1, GMIP, GOLGA5, GOLPH3, GOLPH3L, GOLT1A, GON7, GORASP2, GOSR1, GPATCH2, GPBP1, GPBP1L1, GPCPD1, GPD1L, GPHN, GPHRA, GPR25, GPR37L1, GPR4, GPR68, GPX6, GRAP2, GRHL2, GSC, GSDMC, GSK3A, GSK3B, GSTCD, GTPBP1, GTPBP3, GTSE1, GUCY2C, H1-0, H2AC18, H2AC19, H2AC20, H2AC21, H2AC4, H2AJ, H2BC11, H2BC18, H2BC21, H2BC5, H3C12, H3C13, H3C14, H3C15, H3C2, H4C14, H4C15, H4C16, HABP2, HAL, HAPLN4, HAT1, HAUS8, HCN1, HCN3, HCRT, HDDC3, HELQ, HIF3A, HIPK1, HIPK2, HJV, HLF, HMBOX1, HMOX2, HMX2, HMX3, HNF1A, HNF4G, HOMER3, HOOK2, HORMAD1, HORMAD2, HPSE, HRAS, HS2ST1, HSCB, HSD17B1, HSPA13, HSPA4, HSPB9, HTR1F, HYCC2, IBTK, IER2, IER3IP1, IFFO2, IFI30, IFITM1, IFITM10, IFITM2, IFITM3, IFNA1, IFNA5, IFNA6, IFNA8, IFNE, IFT22, IFT38, IGF2, IGFBP2, IGFBP4, IGFBP5, IGFL1, IGFL2, IGFL3, IGFL4, IGFN1, IGHMBP2, IKZF5, IL12RB1, IL13, IL27RA, IL4, IL5RA, IL6ST, INAVA, INHBB, INS, INS-IGF2, INSL3, INSYN2B, INTS12, INTS9, IPO13, IPO9, IQCN, IQGAP1, IRF2BP1, IRF7, IRGC, IRGQ, IRX3, IRX4, IRX5, IRX6, ISL1, ISYNA1, ITGA10, ITGA2, ITGA2B, ITGA6, ITPK1, ITPR1, ITSN2, JAK3, JARID2, JMJD1C, JOSD1, JPH3, JUNB, JUND, JUP, KAT5, KATNA1, KCNH4, KCNIP1, KCNJ4, KCNK7, KCNMB1, KCNN4, KCTD1, KCTD17, KDELR3, KDM2A, KDM5B, KDM7A, KIAA0930, KIAA1217, KIF13B, KIF14, KIF15, KIF1B, KIF21B, KIF3A, KIF9, KISS1, KLC2, KLC3, KLF1, KLF10, KLF14, KLF3, KLF4, KLF5, KLHDC10, KLHDC4, KLHDC7A, KLHL14, KLHL18, KLHL27, KLHL38, KLHL42, KLHL5, KLHL9, KLRG2, KMO, KMT5B, KREMEN1, KRIT1, KRT17, KRT34, KRT36, KRT37, KRT39, KRTAP5-1, KRTAP5-2, KRTAP5-4, KRTAP5-5, KRTAP5-6, KRTCAP2, KXD1, L3MBTL2, L3MBTL3, LAD1, LAMA2, LATS1, LAX1, LCP2, LENEP, LEPROTL1, LGALS1, LGALS2, LGMN, LGR6, LIAS, LIN54, LIX1L, LMNTD2, LMO4, LMOD1, LMTK3, LNP1, LOXHD1, LPAR2, LPCAT1, LPCAT2, LRATD2, LRP12, LRRC25, LRRC41, LRRC56, LRRC8B, LRRD1, LRRN1, LRRN4, LRWD1, LSM4, LSP1, LTA4H, LTAP1, LTBP3, LTF, LTO1, LURAP1, LYL1, LYPD3, LYPD5, LYPLAL1, LYSET, LZIC, LZTFL1, MAFF, MAGI1, MAGI3, MAJIN, MAN1A2, MAN2A2, MAN2B1, MANSC4, MAP1LC3B, MAP1LC3B2, MAP1LC3C, MAP1S, MAP3K1, MAP3K11, MAP3K20, MARCHF4, MARK4, MASP2, MAST1, MAST2, MAST3, MAU2, MBIP, MBLAC2, MBTD1, MCHR1, MCL1, MCM8, MCUR1, MED13L, MED30, MEF2B, MEI1, MEP1B, MESP1, MESP2, MEST, METAP1D, METAP2, METTL8, MGAT3, MGRN1, MICALL1, MIEF1, MIER3, MINDY1, MIPOL1, MKLN1, MKNK1, MKRN1, MLEC, MLLT10, MLX, MMACHC, MMD, MMP2, MN1, MOAP1, MOB2, MOB3C, MPP4, MPV17L2, MRGPRD, MRGPRF, MRI1, MRPL21, MRPL23, MRPL34, MRPL36, MRPL42, MRPL49, MRPS18B, MRPS18C, MRPS21, MRPS22, MRPS30, MRPS33, MRPS35, MRTFA, MRTO4, MSI1, MSTO1, MTAP, MTERF1, MTERF3, MTHFD1L, MTHFSD, MTMR11, MTMR12, MTREX, MTX1, MUC1, MUC2, MUC5AC, MUC5B, MUCL3, MUS81, MUTYH, MVB12A, MVD, MYC, MYCT1, MYEOV, MYL10, MYL3, MYLIP, MYO3B, MYO9B, MYPOP, NACC1, NAGLU, NAGS, NANOS2, NANOS3, NAV1, NBEAL2, NBPF10, NBR1, NCALD, NCAN, NCEH1, NCOA1, NDUFA13, NDUFA6, NDUFB1, NDUFB3, NDUFB9, NDUFS6, NEBL, NEFH, NEK10, NF1, NF2, NFAM1, NFIX, NFKBIA, NFKBIZ, NGRN, NHLRC2, NIBAN3, NIF3L1, NIPSNAP1, NIT2, NKD2, NKIRAS2, NKPD1, NKX2-1, NKX2-8, NLRC3, NLRP6, NMNAT1, NMRAL1, NNT, NOBOX, NOL12, NOL7, NOP58, NPAT, NPM1, NPNT, NPR3, NPTXR, NR2C1, NR2C2AP, NR2F6, NRAS, NRBF2, NRIP1, NSMCE2, NSMCE4A, NSRP1, NSUN4, NTAQ1, NTN4, NUDT17, NUP43, NWD1, NXNL1, OASL, OBSL1, OCEL1, ODAD4, OLFML3, OMG, OPA3, OPN3, OPTC, OR2A1, OR2A2, OR2A5, OR2A7, OR2C1, OR2J2, OR5H14, ORAI2, ORC2, OSR1, OTUB2, OTUD7B, OVOL1, P2RX4, PACS1, PALM3, PAM16, PANK3, PAPPA, PARP12, PARP8, PAX7, PAX9, PBX4, PBXIP1, PCMT1, PCNA, PCNP, PCNX3, PCTP, PDE4C, PDE4D, PDE4DIP, PDGFB, PDK1, PDLIM4, PDXP, PDZK1, PEG10, PEX1, PEX11B, PEX14, PGD, PGGHG, PGLYRP1, PGM2, PGPEP1, PHACTR1, PHF5A, PHLDA3, PHLDB3, PHRF1, PHTF1, PI15, PIAS2, PIAS3, PICK1, PIDD1, PIGH, PIK3R2, PIK3R3, PINLYP, PIP4K2A, PITPNB, PKD1L2, PKDREJ, PKLR, PKN1, PKN2, PKP1, PKP3, PLA2G1B, PLA2G6, PLAC8, PLAUR, PLB1, PLBD1, PLCD4, PLD1, PLD5, PLEK2, PLEKHA1, PLEKHA6, PLEKHF1, PLEKHH1, PLEKHH3, PLEKHO1, PLEKHS1, PLK2, PLOD2, PLOD3, PLPBP, PMM1, PMVK, PNKD, PNPLA2, PNRC2, PODNL1, PODXL, POGLUT3, POLA2, POLR1G, POLR2F, POLR2J3, POLR2L, POLR3C, POLR3G, POLR3GL, POLR3H, POMC, POMGNT1, PON2, POP4, POP5, POU1F1, POU5F1B, PPA2, PPARA, PPFIBP1, PPIF, PPIL3, PPIL4, PPL, PPM1N, PPP1CB, PPP1R10, PPP1R12B, PPP1R13L, PPP1R15B, PPP1R37, PPP1R9A, PPP4R3A, PPP5C, PRC1, PRDX2, PRELP, PRICKLE2, PRKACA, PRKRIP1, PRORP, PRPF3, PRR3, PRR33, PRSS50, PRUNE1, PSG4, PSG5, PSMC3IP, PSMD12, PSMD13, PSMD6, PSME3, PSORS1C2, PSTK, PTDSS1, PTDSS2, PTGER1, PTGES3L, PTGES3L-AARSD1, PTGFRN, PTH1R, PTHLH, PTMA, PTPN22, PTPN23, PTPN4, PTPN7, PTRHD1, PTTG2, PXN, PXYLP1, PYGO2, QPCTL, QTGAL, RAB11FIP4, RAB19, RAB1B, RAB35, RAB3A, RAB5C, RAD21, RAD23A, RAD23B, RAD51B, RAD54L, RAET1E, RAET1G, RAET1L, RALB, RAMP2, RANBP17, RANBP9, RANGAP1, RAPGEF4, RAPGEF5, RASA2, RASA4, RASL10A, RASSF7, RBM14, RBM19, RBM48, RBM8A, RBMXL1, RBPMS, RBX1, RCCD1, RDH11, RDH12, RDH14, REEP3, RELA, REN, REP15, RETREG1, RETREG2, RETREG3, REX1BD, RFC1, RFX1, RFXANK, RGS7, RHBDD3, RHBG, RHOBTB2, RHOF, RIBC2, RIC8A, RIN1, RIN3, RIT1, RLN3, RMND1, RNASEH2A, RNASEH2C, RND2, RNF10, RNF115, RNF125, RNF135, RNF138, RNF139, RNF145, RNF182, RNF213, RNF7, RNH1, RNPEP, RPGRIP1L, RPL18A, RPL27, RPL28, RPL3, RPL37A, RPL9, RPLP0, RPLP2, RPRD2, RPS19BP1, RPS23, RPS24, RPS6KA5, RRM2B, RSBN1, RSPH6A, RTBDN, RTKN2, RTN2, RUFY4, RUNDC1, RUSC1, S100A16, S100A2, S100A7, S100A7A, SAC3D1, SACK1A, SACK1F, SAMD1, SAMD12, SAMD3, SAMSN1, SARAF, SART1, SCAMP3, SCAND3, SCARA5, SCGB1C1, SCRN3, SCT, SCYL1, SDC1, SDCCAG8, SEC14L2, SEC22B, SEC31A, SEMA4B, SENP7, SEPTIN3, SEPTIN8, SERINC5, SETBP1, SETD2, SETD9, SETMAR, SF1, SF3B2, SF3B4, SFMBT2, SFTPA2, SGCE, SGSH, SGSM3, SH2B2, SH3BP1, SHC1, SHE, SHISA4, SHISA5, SHISA8, SHLD1, SHROOM1, SIGIRR, SIKE1, SIN3B, SIPA1, SIRAL2, SIRT1, SIRT3, SIRT4, SIRT5, SIX5, SKIDA1, SLC12A7, SLC14A2, SLC16A8, SLC22A5, SLC24A4, SLC25A12, SLC25A13, SLC25A17, SLC25A21, SLC25A22, SLC25A24, SLC25A36, SLC25A42, SLC25A45, SLC26A11, SLC27A1, SLC29A2, SLC30A8, SLC35E4, SLC37A3, SLC38A10, SLC39A9, SLC4A7, SLC50A1, SLC5A5, SLC6A18, SLC6A19, SLC6A2, SLC6A3, SLCO3A1, SLX4, SMARCC1, SMC1B, SMCO2, SMDT1, SMG9, SMIM7, SMOC1, SNAI3, SNRPD2, SNRPE, SNRPF, SNTN, SNU13, SNX32, SOWAHA, SOX10, SOX13, SP3, SP4, SP5, SP8, SP9, SPAG1, SPAG6, SPATA17, SPDL1, SPDYA, SPPL3, SPRING1, SPSB3, SPSB4, SREBF2, SRL, SRM, SRRM5, SRSF9, SS18, SSBP1, SSBP2, SSBP4, SSMEM1, ST13, STARD13, STAT3, STAT5A, STAT5B, STEAP2, STK38L, STRADB, STT3B, STX10, STXBP4, SUB1, SUDS3, SUGP1, SUGP2, SUMF1, SUMO1, SUMO2, SUMO4, SUN2, SUPT5H, SUZ12, SV2A, SV2B, SYCE2, SYMPK, SYNE1, SYNGR1, SYNPR, SYT2, SYT6, SYT8, SYVN1, TAB1, TAB2, TACC2, TAF4B, TALDO1, TAOK1, TARDBP, TARS1, TARS2, TAS1R2, TATDN1, TBC1D1, TBC1D16, TBC1D23, TBC1D24, TBC1D31, TBC1D7, TBX3, TBXAS1, TC2N, TCAF1, TCF7L2, TDRD10, TEF, TEFM, TENT5A, TENT5C, TERT, TESMIN, TET2, TEX101, TEX38, TFAP4, TFDP2, TFG, TFPI2, TGFBR2, TH, THAP9, THBS3, THOC5, THOC7, TIGD3, TIGD7, TIMM17A, TLK1, TLR1, TLR10, TLR6, TM6SF2, TM7SF2, TMBIM1, TMC8, TMEM100, TMEM106A, TMEM151A, TMEM156, TMEM161A, TMEM167A, TMEM177, TMEM183A, TMEM184B, TMEM185B, TMEM198, TMEM200A, TMEM209, TMEM212, TMEM221, TMEM229B, TMEM237, TMEM244, TMEM254, TMEM38A, TMEM45A, TMEM59L, TMEM65, TMEM69, TMEM70, TMEM80, TMEM9, TMEM98, TMIE, TNC, TNFRSF13C, TNFSF10, TNNI1, TNNI2, TNNT2, TNNT3, TNP1, TNPO2, TNRC6B, TNS1, TOB2, TOE1, TOLLIP, TOM1L1, TOMM22, TOMM70, TOP2B, TOP6BL, TOX3, TPBG, TPCN2, TPK1, TRAK2, TRAP1, TRAPPC6A, TRAPPC8, TREX1, TRIAP1, TRIB1, TRIM27, TRIM32, TRIM33, TRIM39, TRIM45, TRIM46, TRIOBP, TRIP11, TRIP13, TRIR, TRMT1, TRMT6, TRMT61B, TRMU, TRPM5, TRPS1, TSPAN1, TSPAN32, TSPAN4, TSSC4, TSSK6, TTC1, TTC28, TTC32, TTC38, TTF2, TTK, TUBG1, TUBG2, TXNIP, TYW2, UBA52, UBALD1, UBAP2L, UBD, UBE2Q1, UBE2T, UBE2W, UBE4B, UBIAD1, UBLCP1, UBN1, UBR4, UBR7, UFSP1, UNC119B, UNC45A, UPF1, UPK3A, UQCRFS1, UQCRH, UQCRQ, URI1, USE1, USHBP1, USP13, USP25, USP44, UST, UTP18, VASN, VASP, VAT1, VAV3, VCAN, VDAC1, VEZT, VGLL3, VPS25, VPS33B, VPS45, VTCN1, VTI1A, VTI1B, WASHC5, WBP11, WBP2NL, WDR19, WDR3, WDR35, WDR43, WDR64, WDR83, WDR83OS, WEE1, WNK4, WNT6, WNT7B, XBP1, XPNPEP3, XRCC1, XRCC4, XRCC6, XRN1, YIF1A, YJEFN3, YJU2B, YWHAZ, YY1AP1, ZAR1L, ZBED6, ZBTB2, ZBTB35, ZBTB38, ZBTB7B, ZC3H11A, ZC3H12D, ZC3H7B, ZC3HC1, ZCCHC10, ZCCHC14, ZCCHC24, ZCCHC9, ZCWPW1, ZDHHC11, ZFAND2B, ZFHX4, ZFP36L1, ZFP57, ZFPM2, ZFR, ZFYVE26, ZHX1, ZHX2, ZMIZ1, ZNF101, ZNF14, ZNF155, ZNF165, ZNF174, ZNF180, ZNF20, ZNF200, ZNF207, ZNF213, ZNF221, ZNF222, ZNF223, ZNF224, ZNF225, ZNF226, ZNF229, ZNF230, ZNF233, ZNF235, ZNF253, ZNF284, ZNF296, ZNF311, ZNF365, ZNF404, ZNF428, ZNF429, ZNF45, ZNF490, ZNF500, ZNF575, ZNF576, ZNF622, ZNF625, ZNF682, ZNF703, ZNF706, ZNF710, ZNF75A, ZNF774, ZNF791, ZNF799, ZNF878, ZNF90, ZNHIT2, ZNRD2, ZNRF3, ZSCAN12, ZSCAN23, ZSCAN30, ZSWIM4
Column: EMS84721-supplement-Supplementary_Table_9.xlsx-PAI_pp0_01-COMB-mX-gene
Caption: 7, ten via promoter variants (Supplementary Table 8), and 180 via distal regulatory variants (**Supplementary Table 9**)

Paper: PMC6974400 (part 2 of 4)
